Paper: PMC12084608
Gene lists read by software from the paper's tables and supplementary files (Rummagene). Names were converted to human gene symbols, whatever the organism studied; row order is not kept.

Column: 41598_2025_1634_MOESM2_ESM.xlsx-supplementary_table_1-Supplementary_Table_1_The_gene_assignments_for_each_enzyme
Genes (10): CBS, BHMT, DHFR, DNMT1, SLCO2A1, MTR, AKTIP, MT1E, MTHFR, GNMT

Column: 41598_2025_1634_MOESM2_ESM.xlsx-supplementary_table_1-Unnamed_3
Genes (14): DHFR, GART, SHMT1, MTHFR, ATIC, DNMT1, ALDH1L1, AHCY, TYMS, MTR, BHMT, MTHFD1, GNMT, CBS

Column: 41598_2025_1634_MOESM3_ESM.xlsx-supplementary_table_2-Supplementary_Table_2_The_numbers_of_the_functional_variants_in_the_exons_of_all_genes_analyzed_in_this_study
Genes (17): GNMT, MTHFD1, CBS, ATIC, TYMS, ALDH1L1, MAT2B, DHFR, GART, AHCY, MAT1A, DNMT1, MTR, MAT2A, SHMT1, MTHFR, BHMT
